Paper: PMC8786955
Gene lists read by software from the paper's tables and supplementary files (Rummagene). Names were converted to human gene symbols, whatever the organism studied; row order is not kept.

Column: 41419_2022_4522_MOESM1_ESM.docx-7-Gene_Human
Caption: and protein levels in BPH-1 and WPMY-1 cells, compared with si-1 and si-3 (Fig. **S1A–C**)  supplementary materials
Genes (7): VIM GAPDH SOD2 ZEB1 ZEB2 CAT HSPA5
